Source: Rummagene, which extracts columns of genes from supplementary tables. Genes are given as human symbols even where the study used another organism, and not in the table's order.

Genes (11): KDM2A, PFKFB3, LPP, FIS1, CDH2, LAMC2, SMYD3, STAT3, TPM4, MTA2, GATA3
Column: 12935_2024_Article_3580.nxml-Table_1-mRNA

Genes (6): RNF145, SLC2A1, BIRC3, PTEN, ADAM9, LATS2
Column: 12935_2024_Article_3580.nxml-Table_2-mRNA

Paper: PMC11673722
